Paper: PMC4408447
Source: Rummagene, which extracts columns of genes from supplementary tables. Genes are given as human symbols even where the study used another organism, and not in the table's order.

Column: elife06315s004.docx-3-Gene; elife06315s004.docx-3-Gene_1
Caption: et al., 2011; Scholl et al., 2013 were excluded. Clinical details are shown in **Supplementary file 1A**  (A) Clinical features of 40 patients with primary aldosteronism. (B) Sequencing statistics of 40 exomes. (C) Previously unreported protein-altering variants that occur in more than one subject. (D) Genes with highest burden of rare (<0.01%) heterozygous variants in cases compared to controls. (E) Genes with highest burden of rare (<0.1%) homozygous, hemizygous or candidate compound heterozygous damaging or conserved variants in cases compared to controls. (F) Illumina sequence reads identifying CACNA1H p.Met1549Val in five unrelated subjects. (G) Demonstration of biological parentage by genotyping of short tandem repeat markers in parent-offspring trios in kindreds 1347 and 1390 confirms that CACNA1H mutations are de novo in these kindreds. (H) Kinship coefficients of affected individuals from kindreds with CACNA1HM1549V variant. (I) Clinical features of family members of index cases with CACNA1HM1549V.DOI: http://dx.doi.org/10.7554/eLife.06315.017
Genes (11): CEBPG DCAF15 FHIP2A HNF4G MRPL13 NPAP1 P3H4 SH3BP1 SLC36A1 TM7SF3 ZMAT3

Column: elife06315s004.docx-4-Gene; elife06315s004.docx-4-Gene_1
Genes (12): DRP2 KALRN MAP3K15 MDH1B NRK OR13D1 PABIR2 PARP1 PHEX RBKS SRPX2 TSPAN6
